Source: Rummagene, which extracts columns of genes from supplementary tables. Genes are given as human symbols even where the study used another organism, and not in the table's order.

Genes (25): ZNF37A GPSM2 HIRIP3 HACE1 PSD3 TMEM198 DDX60L LRTM3 FNIP2 PPP1R42 SKIC2 XPO5 VWA8 ABCA9 MMP9 ALDH9A1 GK2 POM121L2 ANKRD31 FBF1 RMDN2 PNPLA8 TMEM68 PRICKLE3 BMP2K
Column: animals-10-00102.nxml--Gene
Caption: not in normal horses. These variations occurred within 29 genes and are listed in **Table 2**  Candidate SNPs associated with cryptorchidismNormal HorseLOC102147809ZNF37ADDX60LFNIP2c.C2231TC3H16orf46GK2BMP2KPNPLA8ALDH9A1LOC100058290GPSM2TMEM198LOC102148548c.G2627Cc.G2068Ac.A1679Tc.A1648Gc.C581Tc.A437Tc.A369Tc.T362Cc.A354Cc.G278APPP1R42TMEM68HACE1FBF1ABCA9HIRIP3ANKRD31exon 15exon 19c.C3922TRMDN2VWA8CCDC168c.C14732Gc.A10753Tc.G10363APOM121L2SKIV2LXPO5MMP9PSD3PRICKLE3

Paper: PMC7022935
